Gene lists read by software from the paper's tables and supplementary files (Rummagene). Names were converted to human gene symbols, whatever the organism studied; row order is not kept.

Genes (11): DNAH8, ELF3, ERBB2, FGFR3, KDM6A, MYO9A, NFE2L2, RB1, TP53, UTP20, UTRN
Column: fimmu-13-864156.nxml--gene
Caption: the TCGA-BLCA cohort using maftools R package. As shown in Figures 5A, B and **Table 2**  Mutant genes between high and low SUMO score groupsFGFR3RB1TP53KDM6ANFE2L2MYO9AERBB2DNAH8ELF3UTRNUTP20

Genes (186): AAAS, AR, AURKA, AURKB, BIRC5, BLM, BMI1, BRCA1, CBX2, CBX4, CBX5, CBX8, CDCA8, CDKN2A, CETN2, CHD3, CREBBP, CTBP1, DAXX, DDX17, DDX5, DNMT1, DNMT3A, DNMT3B, EID3, EP300, ESR1, FOXL2, H4C1, H4C11, H4C12, H4C13, H4C14, H4C15, H4C2, H4C3, H4C4, H4C5, H4C6, H4C8, H4C9, HDAC1, HDAC2, HDAC4, HDAC7, HERC2, HIC1, HIPK2, HNRNPC, HNRNPK, ID1, IKBKE, IKBKG, INCENP, ING2, L3MBTL2, MBD1, MDC1, MDM2, MITF, MRTFA, MTA1, NCOA1, NCOA2, NCOR2, NDC1, NFKB2, NFKBIA, NOP58, NPM1, NR1H2, NR1H3, NR1H4, NR1I2, NR2C1, NR3C1, NR3C2, NR4A2, NR5A1, NR5A2, NRIP1, NSMCE1, NSMCE2, NSMCE3, NSMCE4A, NUP107, NUP133, NUP153, NUP155, NUP160, NUP188, NUP205, NUP210, NUP214, NUP35, NUP37, NUP42, NUP43, NUP50, NUP54, NUP58, NUP62, NUP85, NUP88, NUP93, NUP98, PARK7, PARP1, PCGF2, PGR, PHC1, PHC2, PHC3, PIAS1, PIAS2, PIAS3, PIAS4, PML, POM121, POM121C, PPARA, PPARG, PPARGC1A, RAD21, RAD52, RAE1, RANBP2, RANGAP1, RARA, RELA, RING1, RNF168, RNF2, RORA, RPA1, RWDD3, RXRA, SAE1, SAFB, SATB1, SATB2, SCMH1, SEC13, SEH1L, SENP1, SENP2, SENP5, SIN3A, SMC1A, SMC3, SMC5, SMC6, SP100, SP3, STAG1, STAG2, SUMO1, SUMO2, SUMO3, SUZ12, TDG, TFAP2A, TFAP2B, TFAP2C, THRA, THRB, TOP1, TOP2A, TOP2B, TOPORS, TP53, TP53BP1, TPR, TRIM27, TRIM28, UBA2, UBE2I, UHRF2, VDR, VHL, WRN, XPC, XRCC4, ZBED1, ZBTB35, ZNF350
Column: Table_1.xlsx-Sheet1-sTable_1_Sumoylation_related_genes_enrolled_in_this_study
Caption: DNA methylation, DNA replication and immune response ( Figure 1B ) (31). Here in **Supplementary Table 1**  Click here for additional data file

Paper: PMC8995476
